Paper: PMC6716996
Gene lists read by software from the paper's tables and supplementary files (Rummagene). Names were converted to human gene symbols, whatever the organism studied; row order is not kept.

Column: v1.xml-Table_1-Gene_s
Genes (47): TRMT5 AARS2 WARS2 RARS1 AIMP2 TSEN34 AARS1 TRIT1 AIMP1 ELAC2 HARS1 FARS2 NSUN2 PUS1 IARS2 VARS2 IARS1 HSD17B10 POLR3A DARS2 TYMP CLP1 SARS2 OSGEP DARS1 YARS1 KARS1 TRNT1 EARS2 ADAT3 NARS2 RARS2 PUS3 GTPBP3 PTRH2 BRF1 MARS2 TARS2 TSEN2 MTO1 TSEN54 LARS2 POLR3B VARS1 FARSB TSEN15 MTFMT
